Paper: PMC8942980
Source: Rummagene, which extracts columns of genes from supplementary tables. Genes are given as human symbols even where the study used another organism, and not in the table's order.

Column: LSA-2021-01045_TableS1.xlsx-Table_S1-Unnamed_1
Genes (247): ABL1, ACACA, ACACB, ACSL1, ACSL3, ACSL4, ADAR, ADARB2, AGRP, AKT1, AKT2, AKT3, ALK, ANXA2, AP3B2, APEX1, ARAF, AREG, ARNT, ARPC1B, ARPC3, ARPC4, ATM, ATP5F1B, ATRX, AURKB, AXL, BAD, BANF1, BAZ1B, BDNF, BLM, BMS1, BRAF, BRCA1, BTC, BUB3, BYSL, CALM1, CALM2, CALM3, CALML3, CBL, CBLB, CCN2, CCNB1, CCNB2, CD36, CDC25A, CDC25C, CDK2, CDK7, CDK9, CDKN1A, CDKN2A, CENPB, CHD3, CHD4, CHEK1, COIL, CPT1A, CPT1B, CRK, CRKL, CSF1R, CSNK1A1, CSNK1D, CSNK2A2, CUL2, DDB1, DDR1, DDX1, DDX10, DDX17, DDX18, DDX21, DDX23, DDX3X, DDX5, DEK, DGKZ, DHX15, DHX8, DHX9, DIRAS3, DKC1, DNAJA1, DNMT1, DUSP11, DYNC1H1, EBNA1BP2, EDF1, EDN1, EEF1A2, EEF1G, EEF2, EFTUD2, EGF, EIF2S1, EIF2S2, EIF2S3, EIF3A, EIF3B, EIF3C, EIF3D, EIF3F, EIF3G, EIF3H, EIF3I, EIF3J, EIF4A2, EIF4A3, EIF4B, EIF4E, EIF4E2, EIF4EBP1, EIF4G1, EIF4G2, EIF4G3, EIF5B, ELAVL1, ELK1, ELOA, ELOC, EPHA1, EPHA2, EPHA3, EPHA4, EPHA5, EPHA7, EPHA8, EPHB1, EPHB2, EPHB3, EPHB4, EPO, ERCC2, EWSR1, FANCD2, FARSB, FBL, FBP1, FBP2, G6PC1, GADD45A, GAPDH, GCN1, GSK3B, GTF2B, HADH, HIF1A, HK1, HNRNPA2B1, HNRNPAB, HNRNPC, HNRNPDL, HNRNPR, HSPA1A, IRS2, IRS4, MANF, MDC1, MED21, MKNK1, MPHOSPH10, MPHOSPH6, NCOA1, NOLC1, PARP1, PDCD6, PDLIM7, PIK3R3, POLR1C, PPIF, PPIH, PQBP1, PRPF3, PRPF4, PUM3, RAE1, RAPGEF1, RBM19, RBM39, RBM8A, RBX1, RHOA, RHOB, RHOC, RHOG, RHOH, RND2, RND3, RNF40, RPL14, RPS6KA4, RRP1, RRP9, RUVBL1, SEPTIN7, SLC2A5, SMARCA5, SMC1A, SMC2, SMC3, SMC4, SOCS1, SOCS2, SOCS3, SORBS1, SRP9, TAF15, TCEA1, TCOF1, TCP1, TLK1, TOP1, TOP2A, TOP2B, TP53BP1, TP73, TPR, TRIP10, TSC1, TSC2, TSPYL1, TUFM, TYMP, UBB, UBC, UBTF, URB1, URB2, VDAC1, VDAC2, VEGFA, VEGFB, VEGFC, VHL, VIM, VRK1, WDR3, WDR46, WRN, XRCC1, XRCC5, XRCC6, ZNF207

Column: LSA-2021-01045_TableS1.xlsx-Table_S1-Unnamed_6
Genes (246): AATF, ABT1, ACSBG1, ACSL6, AHCTF1, ALYREF, ARPC1A, ARPC2, BOP1, BZW2, CALML5, CAMKK2, CBLC, CBX3, CBX5, CCDC59, CCT2, CCT4, CCT7, CEBPZ, CHEK2, COPS5, CPSF6, DDR2, DDX47, DDX52, DDX56, DIMT1, DIS3, DNAJC8, EGLN1, EIF3E, EIF6, EMG1, ESF1, EXOC7, EXOSC1, EXOSC10, EXOSC2, EXOSC3, EXOSC7, EXOSC8, FEN1, FOXO1, FRG1, FUS, GADD45B, GADD45G, GAR1, GCK, GDF2, GNL2, GNL3L, GOT2, GPLD1, GRB2, GTF2F1, GTF2F2, GTF2H2, GTF2I, GTPBP4, GYS1, GYS2, HK2, HK3, HMGA1, HMGN1, HNF4A, HNRNPA0, HNRNPA1, HNRNPF, HNRNPH1, HNRNPH3, HNRNPL, HNRNPM, HNRNPU, HSD17B4, HSP90AA1, HSP90AB1, HSPA1B, HSPA5, HSPA8, HSPA9, HSPD1, ILF3, INCENP, INPP5D, INS, INSR, IRS1, JAK2, KDM2A, KHDRBS1, KIF2C, KIN, KPNA3, KPNA4, LDHA, LIPE, LMNB1, MCM2, MCM3, MCM4, MCM5, MCM6, MCM7, MDH2, MDM2, MDM4, MDN1, METAP1, MKI67, MKNK2, MORF4L1, MRE11, MTOR, MTREX, MYH9, NBN, NCAPD3, NCAPG2, NGDN, NIP7, NMD3, NOB1, NOC2L, NONO, NOP56, NOP58, NOS3, NPM1, NPM3, NPY, NSA2, NUCLEOLIN, NUDT21, NVL, OLA1, PA2G4, PARN, PCBP1, PCK1, PCK2, PCNA, PDCD11, PDE3A, PDE3B, PDPK1, PELO, PER1, PES1, PHKA1, PHKA2, PHKB, PHKG1, PHKG2, PIK3C2A, PIK3C2B, PIK3C2G, PIK3C3, PIK3CG, PIK3R1, PIK3R2, PIK3R4, PIK3R5, PKLR, PLD1, PLD2, PLD3, POLR1A, POLR1G, POLR2E, POMC, POP1, POP4, POP7, PPIB, PPP1CA, PPP1R3C, PPP1R3D, PPP2CA, PPP2CB, PPP2R1A, PPP2R1B, PPP2R3A, PPP2R3B, PPP2R5A, PPP2R5B, PPP2R5C, PRDX1, PRKAB1, PRKAB2, PRKACA, PRKACB, PRKACG, PRKAG3, PRKD3, PRPF19, PTPA, PWP1, RAD50, RBM34, RBMX, RCL1, RHOQ, RPL13A, RPL26L1, RPL35, RPL36, RPP14, RPP30, RPP40, RPS6KA6, RPSA, RRN3, RRP15, RRP8, RRS1, RUVBL2, SAP18, SBDS, SENP3, SF3A3, SF3B2, SF3B6, SH2B2, SHC2, SHC3, SLC2A6, SMNDC1, SNRNP200, SNU13, SNW1, SUB1, SUPT16H, TCERG1, TMA7, TOPBP1, TRIM28, TRMT112, TRMT6, U2AF2, UBD, VEGFD, WDR43, XRN2

Column: LSA-2021-01045_TableS1.xlsx-Table_S1-Unnamed_11
Genes (237): ACSBG2, ACSL5, ANGPTL6, ANP32E, APAF1, ATP5IF1, BAK1, BAX, BCCIP, BRIX1, BUD23, CALML6, CAMKK1, CCDC86, CCNB3, CLEC11A, CTNNBL1, DDIT4, DDX24, DDX27, DDX41, DDX50, DDX51, DDX54, DFFA, DHX33, DHX37, DIABLO, EGLN2, EIF2A, EIF2AK2, EIF4E1B, EIF5A2, EXOSC4, EXOSC5, EXOSC9, FANCI, FCF1, FTSJ3, G6PC2, GRWD1, HEATR1, HIF1AN, HKDC1, HNRNPLL, IMP3, IMP4, ISG20L2, KYAT3, LLPH, LYAR, MAPK4, MAPK6, MAPK7, MED10, MLKL, MLST8, MRPL12, MRRF, NAT10, NHP2, NKRF, NLE1, NOC4L, NOL12, NOL7, NOP10, NOP16, NOP53, NSMCE1, NSUN5, NUDT16L1, PAK1IP1, PHF6, PIK3CA, PIK3CB, PIK3CD, PINX1, PLEC, PLRG1, POLR1D, POLR1E, PPAN, PPP1CB, PPP1R3A, PPP1R3B, PPP2R2A, PPP2R2B, PPP2R2C, PPP2R5D, PPP2R5E, PRKAA1, PRKAA2, PRKAG1, PRKAG2, PRKAR1A, PRKAR1B, PRKAR2A, PRKAR2B, PRKCA, PRKCB, PRKCD, PRKCE, PRKCG, PRKCH, PRKCI, PRKCQ, PRKCZ, PRKD1, PRKDC, PRKX, PSMC3IP, PTBP1, PTPN1, PTPN11, PWP2, PYGB, PYGL, PYGM, RAC1, RAC2, RAC3, RAD51, RAD9A, RAF1, RBBP4, RBBP7, RBM27, RBM28, RBM3, RBM4, RECQL, RFC1, RFC2, RFC3, RFC4, RFC5, RHEB, RHOD, RICTOR, RING1, RIPK1, RPF2, RPL10, RPL12, RPL13, RPL17, RPL18, RPL18A, RPL21, RPL22, RPL27A, RPL28, RPL29, RPL3, RPL34, RPL35A, RPL4, RPL5, RPL6, RPL7, RPL9, RPLP2, RPP25, RPS10, RPS12, RPS17, RPS19, RPS19BP1, RPS2, RPS27, RPS5, RPS6, RPS6KA1, RPS6KA2, RPS6KA3, RPS6KB1, RPS9, S100A13, S100A16, S100A4, SARNP, SDAD1, SEPTIN11, SFPQ, SHC1, SHC4, SHMT2, SLC2A1, SLC2A10, SLC2A11, SLC2A12, SLC2A2, SLC2A3, SLC2A4, SLC2A7, SLTM, SMARCA4, SNRNP70, SNRPA, SNRPA1, SNRPC, SOCS4, SOS1, SOS2, SREBF1, SRP14, SRP19, SRP72, SRSF1, SRSF5, SRSF6, SRSF7, SSB, SSRP1, STAT3, STK11, SURF6, TASP1, TRAF1, TRAF2, TUBB, UPF3B, UTP11, UTP18, UTP3, UTP4, UTP6, WBP11, WDR12, WDR18, WDR36, WDR89, ZFC3H1, ZFR, ZMAT2, ZNF622
